Paper: PMC4438617
Gene lists read by software from the paper's tables and supplementary files (Rummagene). Names were converted to human gene symbols, whatever the organism studied; row order is not kept.

Column: srep10364.pdf-0-Antibody
Genes (10): SMO, PTCH1, VIM, AMH, PCNT, ARL13B, DLK1, INSL3, GATA4, SMN1
